Paper: PMC5119517
Gene lists read by software from the paper's tables and supplementary files (Rummagene). Names were converted to human gene symbols, whatever the organism studied; row order is not kept.

Column: v1.xml-Table_1-Gene
Genes (10): CTNNB1, KRAS, TSC2, TSC1, AKT1, PIK3R1, NF1, PIK3CA, FBXW7, PTEN
